Paper: PMC11183091
Gene lists read by software from the paper's tables and supplementary files (Rummagene). Names were converted to human gene symbols, whatever the organism studied; row order is not kept.

Column: 41398_2024_Article_2946.nxml-Table_2-Gene
Genes (5): CENPI PSME4 IGF2BP1 MDGA1 CISD3

Column: 41398_2024_2946_MOESM1_ESM.docx-0-Gene
Genes (29): COMT DTNBP1 PER1 UFD1 PRG2 NRG1 GAD1 BDNF CLOCK RPS25 AKT1 CRY1 PER3 DISC1 RXRA DRD2 DRD4 MAP2K1 CRY2 BMAL1 DRD5 PER2 MBP NDEL1 SLC6A4 DRD1 DGCR8 DRD3 RELN
